Paper: PMC12605856
Source: Rummagene, which extracts columns of genes from supplementary tables. Genes are given as human symbols even where the study used another organism, and not in the table's order.

Column: mmc1.pdf-0-Unnamed_3
Genes (42): A1BG, A2M, ABCB1, ABCF1, ACE2, ACTN4, ACY1, AGT, AHSG, AKAP13, AKR1A1, ALB, ALDH1A1, ANGPTL2, ANKRD12, ANPEP, ANXA1, ANXA11, ANXA2, ANXA3, APOA1, APOA4, APOB, APOD, APOE, APP, ARSA, ASAH1, ENO1, GLA, LPA, NAGLU, ORM1, ORM2, PGLS, SERPINA1, SERPINA2, SERPINA3, SERPINC1, SFN, SLC3A2, YWHAZ

Column: mmc1.pdf-1-ATRN
Genes (45): APOH, BAHD1, BGN, BHMT, BPIFB2, BTD, BTN2A1, BTN2A2, C3, C4A, CA1, CADM1, CADM4, CD44, CD55, CD59, CD9, CDH1, CDH11, CDH13, CDH2, CDH6, CDHR2, CEL, CFAP70, CFI, CHGA, CHMP5, CLU, CNTN1, COL15A1, COL18A1, COL6A1, CP, CPM, CPN2, CSPG4, CTSD, GLB1, HEXA, HSPG2, MANBA, MCAM, MSMB, SERPINA6

Column: mmc1.pdf-2-CUBN
Genes (44): ALDOB, CD248, CNDP2, CRISP3, CSTA, CTBS, DDR2, DNASE1, DPEP1, DPP4, DSC2, DSP, DZIP3, EEF1A1, EFEMP1, ENDOD1, ENPEP, EVPL, FABP5, FBN1, FBP1, FGA, FN1, GAPDH, GAS1, GGH, GGT1, GM2A, GOLM1, GPC3, GPRC5B, GPRC5C, GSN, GSTP1, GTF2F1, HSPA5, LGALS3BP, POLH, POLR1A, PRKDC, PROCR, QPCT, SOD3, TOP2A

Column: mmc1.pdf-4-IST1
Genes (43): ACP2, CAPG, CD14, CSF1, CSF1R, CTSA, FCGR3A, FCGR3B, GAA, GNS, JUP, KDM7A, KIF1B, KLK1, KNG1, LAIR1, LDHB, LRG1, LRP2, LTF, LUM, LYVE1, MADCAM1, MAN1A1, MARK4, MASP2, MDN1, MEGF8, MELTF, MGAM, MIPEP, MME, MMRN2, MPO, MROH7, MUC1, MYH9, NAPSA, NECTIN2, PGLYRP2, PRCP, PRNP, SERPINB1

Column: mmc1.pdf-5-AHNAK
Genes (45): ACP3, AMBP, CPVL, DCHS1, EGF, F2, GDI2, GP6, LCN2, NEGR1, NID1, NUTF2, OBSCN, OLR1, OS9, PDCD6, PDHB, PGA3, PGK1, PGLYRP1, PI16, PIGR, PIK3IP1, PIP, PKM, PPL, PRDX2, PROM1, PRSS8, PTGDS, PVR, RNASE2, S100A8, S100A9, SERPINA5, SERPINF1, SERPING1, SGSH, SPP1, SUZ12, TGM4, TPTE, UBB, YIPF3, ZG16B

Column: mmc1.pdf-6-PTPRJ
Genes (43): CD5, CD84, ERN1, NEU1, QSOX1, RBP4, RGS12, RNASE1, ROBO4, RTN4RL2, RYR3, SART3, SDC4, SDCBP, SDE2, SECTM1, SEMG1, SEMG2, SERPINA7, SERPINB12, SERPINB13, SERPINB3, SERPINB4, SI, SIAE, SIRPB1, SLC52A1, SLITRK6, SMC2, SPRR3, SPTAN1, STAB2, SYMPK, SYNJ2, TAF2, TF, THBD, THY1, TNC, TNXB, TTN, TTR, WNK3

Column: mmc1.pdf-7-TPP1
Genes (22): AXL, AZGP1, BNC2, CACNA1A, FLT1, GC, LMAN2, MYO18A, MYO18B, PLAU, PROZ, SCGB1A1, SIRPA, TNNI2, TUBB3, UMOD, VASN, VCAM1, VMO1, VTN, WDR1, ZNF469

Column: mmc2.pdf-0-Unnamed_3
Genes (41): A1BG, A2M, A2ML1, ABCC9, ACTN4, ACY1, AFM, AGRN, AGT, AHSG, AKAP13, ALB, ANKRD12, ANKRD40, ANPEP, ANXA1, ANXA11, ANXA2, ANXA5, APOA1, APOA4, APOB, APOD, APOE, APOH, ARSA, ASAH1, ATRN, B2M, B4GAT1, ENO1, HSPG2, NAGLU, ORM1, ORM2, PDE4C, SERPINA1, SERPINA2, SERPINA3, SERPINC1, YWHAZ

Column: mmc2.pdf-1-GLB1
Genes (45): BAAT, BHMT, BRWD1, BTD, BTN2A2, C3, C4A, CA1, CADM4, CALB1, CASP14, CD27, CD44, CD55, CD59, CD9, CD99, CDH1, CDH11, CDH13, CDH2, CDHR2, CDHR5, CEL, CEP152, CFB, CFH, CFI, CLU, CNTN1, COL15A1, COL4A2, COL6A1, COL6A3, CP, CPB2, CPN2, CTSD, CTSZ, HEXA, HPS5, MCAM, PRG2, SERPINA6, SS18L1

Column: mmc2.pdf-2-CUBN
Genes (44): ALDOA, ALDOB, ALG11, ARIH2, CD248, CRISP3, CST3, CSTA, CSTB, CTBS, CTSC, DKK2, DNAI1, DNASE1, DPEP1, DPP4, DPP7, DRC9, DSC2, EFEMP1, ENDOD1, ENPEP, FBN1, FBP1, FGA, FGB, FGG, FN1, GAPDH, GGH, GGT1, GM2A, GOLM1, GPRC5C, GSN, GSTP1, HP, LGALS3BP, POLH, POLR1A, PRKDC, PROCR, QPCT, SOD3

Column: mmc2.pdf-4-IGLV3-21
Genes (42): ACP2, CD14, CSF1, CSF1R, CTSA, FCGR3A, GAA, IGFBP7, IGLL5, IL18BP, IST1, ITIH4, IVL, KLK1, KNG1, LAIR1, LDHB, LRG1, LRP2, LTF, LUM, LYVE1, LYZ, MADCAM1, MAN1A1, MASP2, MELTF, MGAM, MMP9, MMRN1, MMRN2, MPO, MROH7, MUC1, MUC5B, MUC6, MYT1L, PRCP, PRNP, SERPINB1, SZT2, VPS13C

Column: mmc2.pdf-5-MYH10
Genes (45): ACP3, AMBP, ATP2B3, CPVL, CTSH, CUTA, DDX46, DEFA1, DEFA3, EGF, FAM3C, FKBP10, GNS, GP6, HEG1, KLK3, LCN2, MME, MMP8, NAPSA, NBEA, NECTIN2, NID1, OBSCN, PAPPA2, PEBP4, PGA3, PGLYRP2, PI16, PIGR, PIK3IP1, PIP, PLA2G15, PROM1, PRSS8, PTGDS, PVR, RNASE2, SERPINA5, SERPINF1, SERPING1, SGSH, SPP1, SYNE1, ZG16B

Column: mmc2.pdf-6-POMT1
Genes (44): APCS, ARHGAP30, AXL, CD5, CD84, F2, HIVEP2, OS9, PCDHGA4, PKM, PLEKHG4, PRUNE2, PTPN14, QSOX1, RBP4, RHOBTB3, RNASE1, ROBO4, RPS6KC1, RYR3, S100A8, S100A9, SAMD9, SDC4, SECTM1, SEMG1, SEMG2, SERPINA7, SERPINB13, SERPINB3, SERPINB4, SH3BGRL3, SIAE, SIRPB1, SLC6A8, SPRR3, TF, TFF2, TNXB, TPP1, TTN, TTR, TUBB3, YIPF3

Column: mmc2.pdf-7-SIRPA
Genes (12): AZGP1, ELAC2, GC, LMAN2, MYO18A, PROZ, UMOD, VASN, VCAM1, VMO1, VTN, ZNF469

Column: mmc3.pdf-0-Unnamed_3
Genes (40): ACOT11, ACTB, ACTC1, ACTG1, ACTR2, ACTR3, ACTR3B, ADAMTS20, AHCY, AKR1E2, ALDH9A1, ANP32A, ANP32B, ANP32E, ARPC1B, ASAH1, EFTUD2, GPR31, HPGD, HSPD1, MPST, PGD, PGLS, PHPT1, PLCB2, PLD3, PSMC1, PSMC5, PSMC6, PSMD1, PSMD11, PSMD12, SFN, SUB1, YWHAB, YWHAE, YWHAG, YWHAH, YWHAQ, YWHAZ

Column: mmc3.pdf-1-ARF4
Genes (40): A1BG, A2M, ACTN4, ACY1, AFM, AGRN, AGT, AHSG, AIMP1, AKR1A1, AKR1B1, AKR1C1, AKR1C2, AKR1C3, AKR7A3, ALB, AMOT, ANGPTL2, ANKAR, ANKS1A, ANXA1, ANXA10, ANXA11, ANXA3, ANXA4, ANXA6, ANXA9, APLP2, APP, ARF5, ENO1, MAN2A1, NAPA, ORM1, ORM2, RNPEP, SERPINA1, SERPINA3, SERPINF2, TEK

Column: mmc3.pdf-3-SERPINC1
Genes (43): ABCF1, ACTBL2, AP3B1, APOA1, APOA2, APOA4, APOB, APOC1, APOD, APOE, APOM, ARMC6, ASAP1, ASS1, ATAD5, ATIC, ATP5F1A, ATP5F1B, AZU1, B2M, BANF1, BCL9L, BGN, BOD1L1, C1QL1, DARS1, DDX1, DDX3X, DDX3Y, DEFB1, DHX15, DHX9, EPB41L1, EPRS1, HSPG2, KCNJ10, LPA, PFKL, PFKM, PFKP, PRG2, RARS1, SLC4A1

Column: mmc3.pdf-4-C4BPA
Genes (44): C4BPB, CA1, CA2, CALR, CANX, CAPN1, CAPS, CARMIL3, CASQ2, CAT, CBR1, CBR3, CBX3, CDC42, CDH1, CDH15, CEACAM1, CEACAM6, CEACAM8, CELSR3, CEND1, CFAP70, CISD1, CLIC1, CLIP1, CLTC, CLU, CMBL, COMP, COMT, COPA, CPB2, CPQ, CTSB, CTSD, CTSG, CTSZ, F10, F11, F12, F13A1, F5, F7, F9

Column: mmc3.pdf-5-Unnamed_2
Genes (44): ALDH1L1, C1QA, C1QC, C1S, C2, C3, C4A, C4B, C5, C6, C7, C8B, C9, CAND1, CCDC6, CFB, CFH, CFL1, CKAP2, CKB, CNDP2, COL14A1, COL15A1, COL18A1, COL1A1, COL1A2, COL5A1, COL6A1, COPG2, COPS4, CORO1B, CSDE1, CSMD2, CST3, CSTA, CSTB, CYB5A, DACT3, DYNC1H1, LAP3, NT5C2, PHGDH, SERPINA6, SPECC1L

Column: mmc3.pdf-6-DHRS2
Genes (43): AOC1, BDH2, CTSC, DCD, DNAJA2, DNASE2, DNM1L, DPEP1, DPT, DPYD, DPYS, DSC1, DSC2, DSC3, DSP, DSPP, DSTN, ECHS1, EEA1, EEF1A1, EEF1B2, EEF1D, EEF1G, EEF2, EHD4, EIF2S3, EIF4A1, EPPK1, EPX, ERC2, ERLIN1, GSPT1, GSPT2, HSP90B1, HSPA5, LIG1, MAP2K3, PROCR, RNASE3, RPN2, SGCE, TRIM25, UBR4

Column: mmc3.pdf-7-EIF3B
Genes (44): ALDOB, BBOX1, BLVRB, CCNE2, EIF3C, EIF3D, EIF3E, EIF3I, EIF3M, EIF5, EIF5A, EIF5AL1, EIF5B, EXOC1, EZR, FABP5, FASN, FBN1, FCN2, FCN3, FERMT3, FETUB, FGA, FGB, FGG, FGL2, FN1, FRMD5, FRRS1, FSTL4, FSTL5, FTCD, GFAP, GFUS, GGH, GLCCI1, GM2A, GSE1, GSN, GTF3C3, LGALS3BP, PKHD1, SOD3, XPO1

Column: mmc3.pdf-8-GPI
Genes (43): AGL, COX15, GAPDH, GAPDHS, GAR1, GAS6, GCLC, GCLM, GDF15, GFPT1, GNAI1, GNAI2, GNB1, GNB2, GNL1, GPC1, GPC3, GPC4, GPX1, GRHL1, GRHPR, GSR, GSTA1, GSTA3, GSTM3, GSTP1, HBA1, HBB, HBD, HP, HPR, HSP90AA1, HSP90AB1, HSPA1L, HSPA4, HSPA8, HSPB1, HSPH1, NADSYN1, PYGB, PYGL, QARS1, TRAP1

Column: mmc3.pdf-9-HPX
Genes (35): CD74, EMX1, H2AC12, H2AC18, H2AC20, H2AJ, H2BC1, H2BC12, H2BC12L, H2BC3, H3-3A, H3C15, H4C1, HABP2, HK3, HLA-A, HLF, HMGB1, HMGB2, HMGCS2, HNRNPA0, HNRNPA2B1, HNRNPF, HNRNPK, HNRNPL, HNRNPM, HOXA4, HOXB3, HRG, HTT, HYOU1, IGFLR1, SERPIND1, SIX3, ST13

Column: mmc3.pdf-10-IGKV1D-33
Genes (35): CPXM2, IARS1, IDH2, IGF1R, IGFALS, IGLL5, IGSF8, IMPDH2, IRF5, ISM2, ITGAM, ITIH1, ITIH2, ITIH4, ITM2B, JUP, KPNB1, KRT1, KRT10, KRT13, KRT14, KRT15, KRT16, KRT17, KRT19, KRT2, KRT31, KRT5, KRT77, KRT81, KRT84, KRT9, SERPINA4, VPS13B, VPS13C

Column: mmc3.pdf-11-KRT6B
Genes (44): CRYL1, DCXR, GDPD3, HELLS, KHK, KIF13B, KIF1B, KIF23, KIF3C, KIF5B, KL, KNG1, KRT6C, KRT7, KRT8, KRT80, LAMA3, LAMC1, LAMC2, LCN1, LDB3, LDHA, LDHB, LHB, LIMA1, LRP1B, LRP2, LRRC47, LSP1, LTA4H, LTF, LY6D, MRPL1, RPL11, RPL15, RPL3, RPL5, RPL7, RPL7A, RPLP0, RPLP1, RPLP2, SERPINB1, SZT2

Column: mmc3.pdf-12-LYZ
Genes (42): CSF1R, DDAH1, EPDR1, GRM4, MAD1L1, MAN1A1, MAP3K8, MAPK1, MAPK4, MASP2, MDH1, MED30, MELTF, MFAP4, MGP, MIF, MMP9, MMRN2, MNDA, MPO, MSN, MUC16, MVP, MXRA8, MYEF2, MYH10, MYH14, MYH9, MYL1, MYL6, NACA, NAGK, NAGS, NAPSA, NBAS, NECTIN2, NECTIN3, NLRP4, PLOD3, PRTN3, SMAD7, UNC5A

Column: mmc3.pdf-13-NAV2
Genes (43): DEFA1, DEFA3, ELANE, FARSA, FKBP4, GANAB, LCN2, NAMPT, NAP1L1, NAP1L4, NID1, NIPAL3, NIT2, NKTR, NME1, NOLC1, NONO, NPC2, NPM1, NUCB1, NUCLEOLIN, NUDCD2, NUTF2, OBSCN, OLA1, OSTF1, PACS1, PAM, PDZD2, PGAM1, PGK1, PGLYRP1, PPIA, PPIB, PPIC, PRDX1, PRDX2, PRDX6, PTER, PTMS, RNASE2, RP1, SPP1

Column: mmc3.pdf-14-KLKB1
Genes (43): ATP2B2, CPVL, CTSL, DDX17, EGF, GALNT18, GALNT9, GRN, LMNA, MLLT6, NPHS2, PABPC4, PAFAH1B1, PAFAH1B2, PAFAH1B3, PCBP1, PCBP2, PDCD6IP, PFN1, PFN2, PHB1, PIP, PLEC, PLG, PLOD1, PLS3, PREP, PSAP, PSCA, PSMA3, PSMA5, PSMB5, PSMB6, PSME2, PTBP1, PTGDS, PTGES3, PTGR1, SERPINA5, SERPING1, TRIML1, UBB, UBC

Column: mmc3.pdf-15-P4HB
Genes (40): ABHD14B, C3orf49, DDAH2, F2, LMAN1, LUC7L2, NEDD1, NIBAN2, PCDHB10, PCDHB3, PCDHGA3, PCDHGC3, PDIA3, PDIA4, PDXDC1, PKM, PNP, PPP1R7, PRG3, PRG4, PTK6, PTMA, PTPRCAP, RCC2, S100A11, S100A12, S100A2, S100A6, S100A8, S100A9, S100P, SDK1, SET, SETSIP, SIRAL2, SRC, SSH3, TGM2, WNT8B, WWC3

Column: mmc3.pdf-16-RELCH
Genes (44): AHCYL1, ARHGDIB, ARHGEF10L, ARHGEF39, ATP2A2, ATP2A3, ATP6AP2, CHGB, IQGAP1, PTPRS, RAB10, RAB11A, RAB1A, RAC1, RAC2, RANGAP1, RAP1A, RASAL1, RELN, RETN, RHOB, RHOC, RNF44, ROBO4, ROCK1, RTF1, RUVBL2, SCAPER, SCPEP1, SECTM1, SEMG1, SEPTIN2, SEPTIN9, SPP2, SPTLC1, SRSF1, SRSF10, SRSF11, SRSF2, SRSF3, SRSF5, SRSF6, SRSF7, UPF2

Column: mmc3.pdf-17-STK24
Genes (43): APCS, ATP1A1, ATP1A2, CD84, NEU1, PON1, PPP1CA, PPP1CB, PPP2CA, PPP2CB, PPP2R1A, PPP2R2A, PPP2R2D, RACK1, RPS3, RPS4X, RPS7, RPS8, RPSA, SCN9A, SDC1, SDC4, SDHA, SIAE, SIK3, SIPA1L1, SLC9A6, SND1, SOD1, SORL1, SPTAN1, SPTBN1, SREK1, SRP68, STAT1, STAT6, STK26, STK39, STOM, SUCLG1, SUSD2, TF, U2AF2

Column: mmc3.pdf-18-TBX3
Genes (44): BTF3, CCT2, CCT3, CCT4, CCT5, CCT6A, CCT7, CCT8, HADHA, PRDX3, PURA, RHOA, SERPINA7, SOX11, SOX30, SOX4, SSR1, TCP1, THBS1, THBS2, TICAM2, TJP2, TKFC, TKT, TMC3, TMSB4X, TNC, TNXB, TPI1, TPM3, TPP1, TRA2A, TRA2B, TTN, TTR, TUBA1A, TUBA1B, TUBA1C, TUBA4A, TUBA8, TUBB, TUBB2A, TUT4, VCP

Column: mmc3.pdf-19-TUBB3
Genes (43): C1orf141, C3orf62, CACNG8, GALE, LMAN2, MYO1C, MYO6, NSF, PROC, PROS1, PROZ, PTPN13, PTPN6, RPS27A, TACSTD2, TBCD, TTLL12, TUBB4A, TUBB4B, TUBB6, UBA1, UBA7, UBE2H, UCHL3, UGP2, UGT1A1, UGT1A6, UMOD, UPK2, UPK3A, USP31, USP5, UTRN, VANGL1, VARS1, VCL, VDAC1, VMO1, VPS35, VPS4B, VSX1, VTN, ZRANB1

Column: mmc3.pdf-20-VWA1
Genes (12): ATP6V1A, ATP6V1B2, HIVEP1, PEPD, WDR1, WDR47, XRCC5, XRCC6, YBX2, ZNF169, ZNF281, ZNF282
